Source: Rummagene, which extracts columns of genes from supplementary tables. Genes are given as human symbols even where the study used another organism, and not in the table's order.

Genes (35): APOBR APOD BRINP2 CA2 CEACAM6 COL14A1 CTSL DCD DEPP1 DNAJA4 DUSP6 GRPR IL1R1 KLHDC7A LEP MZB1 NELL2 NPNT PAPSS2 PDCD4 PI15 PIP PODXL2 PROM1 RAB30 RAMP1 SLC16A6 STMND1 TAFA5 TAT TGFBR3 TRH TSPAN8 UGT2B11 VWF
Column: 12672_2025_3549_MOESM1_ESM.xlsx-Lasso-x

Genes (34): AKR7A3 APOBR APOD BRINP2 BST2 CA2 CEACAM6 CHGB CTSG CTSL DCD DEPP1 DNAJA4 DUSP6 EFEMP1 ETV4 KLHDC7A NELL2 NPNT PAPSS2 PDCD4 PI15 PIP PLAT PODXL2 PROM1 RAB30 SLC16A6 SLC27A2 STMND1 TAFA5 TAT TRH TSPAN8
Column: 12672_2025_3549_MOESM1_ESM.xlsx-Rndomforest-x

Genes (133): ACKR1 ADH1B ADIPOQ AEBP1 AKR7A3 ANGPTL4 AOC3 APOBR APOD APOE BRINP2 BST2 C1R C1S C7 CA2 CCDC80 CCL19 CCL21 CCL5 CD163 CD2 CD36 CD3D CD52 CEACAM5 CEACAM6 CFD CHGB CHRDL1 CIDEC CILP COL14A1 COL1A1 COL1A2 COL3A1 COL6A2 COL6A3 CPA3 CPB1 CPVL CPXM1 CRISPLD2 CTHRC1 CTSG CTSK CTSL CXCL12 DCD DCN DEPP1 DNAJA4 DPT DUSP6 EDN1 EFEMP1 ELAPOR1 ELN EMILIN1 ETV4 F13A1 F2RL2 FABP4 FBLN2 FDCSP FGF10 G0S2 GPD1 GRPR HLA-DRB5 IFI44L IFIT3 IFITM1 IL1R1 IL2RG IL33 IL7R ITGB2 JCHAIN KLHDC7A LEP LPL LTB LUM LYZ MFAP4 MMP2 MMP3 MX1 MZB1 NELL2 NPNT PAPSS2 PDCD4 PHGR1 PI15 PIP PLAT PLIN1 PLIN4 PODN PODXL2 POSTN PROM1 PTGDS PTGIS RAB30 RAMP1 RARRES2 RBP4 RSAD2 RTP4 SDR16C5 SELL SFRP2 SFRP4 SLC16A6 SLC27A2 SNCG SRGN STMND1 TAFA5 TAT TGFBR3 THBS2 TMEM119 TPSAB1 TPSB2 TRARG1 TRH TSPAN8 UGT2B11 VWF
Column: 12672_2025_3549_MOESM2_ESM.xlsx-Radiation_DEG_name-x

Paper: PMC12454711
